Gene lists read by software from the paper's tables and supplementary files (Rummagene). Names were converted to human gene symbols, whatever the organism studied; row order is not kept.

Genes (8): CLOCK ALKBH5 CDYL SELPLG BRD4 LGMN KDM6B DNMT1
Column: v319.xml-Table_1-Target

Paper: PMC11081824
